Paper: PMC2774511
Source: Rummagene, which extracts columns of genes from supplementary tables. Genes are given as human symbols even where the study used another organism, and not in the table's order.

Column: pone.0007887.s002.xls-Table_S1-Unnamed_1
Caption: **Table S1**  OncoMap 3 core PCR primer and extension probe sequences.(0.13 MB XLS)  Click here for additional data file
Genes (33): ABL1, AKT1, AKT2, APC, BRAF, CDK4, CDKN2A, CSF1R, CTNNB1, EGFR, ERBB2, FGFR1, FGFR2, FGFR3, FLT3, HRAS, JAK2, JAK3, KIT, KRAS, MET, MLH1, MYC, NRAS, PDGFRA, PIK3CA, PTEN, RB1, RET, SRC, STK11, TP53, VHL
